Paper: PMC7573153
Gene lists read by software from the paper's tables and supplementary files (Rummagene). Names were converted to human gene symbols, whatever the organism studied; row order is not kept.

Column: fimmu-11-571650.nxml--Gene
Caption: Comparing log2 fold change for all gene duplicates displays a varied pattern (**Table 5**)  Log2-fold change for selected genes and their gene duplicatesJAK1JAK2STAT1STAT2IRF1NLRC5CIITASOCS1MXIFI44IFI44.LCK10CK13CXCL11.L1UBATAP1TAP2TAPBPTAPBPLPSMA6PSMA7PSMB8PSMB13PSMB12PSMB9PSMB10PSME1PSME2ERAP1ERAP2b2mCTSS
Genes (26): IRF1 JAK2 TAP2 PSMB8 PSME1 KRT13 CIITA STAT1 TAPBP JAK1 MX1 ERAP1 PSMA7 KRT10 PSMB9 PSMA6 ERAP2 CTSS NLRC5 TAP1 PSMB10 STAT2 IFI44 SOCS1 PSME2 TAPBPL
